Paper: PMC10691550 (part 2 of 3)
Source: Rummagene, which extracts columns of genes from supplementary tables. Genes are given as human symbols even where the study used another organism, and not in the table's order.

Column: Supplemental_Tables.xlsx-Table_S16-Table_S16_Occurrence_of_down-regulated_differentially_expressed_genes_DEGs_at_different_timepoints_of_the_rumen_tissues_of_goats
Caption: d42, d49, d56, and d90 was dissected from sheep and goats (Supplemental Fig. S1A; **Supplemental Table S1**)
Genes (1576): RALA CNBP PKN2 TNNI3 TUBA1A MORF4L1 MKKS SNTB2 COL1A2 HAPLN1 PYCR1 TIMP2 LAMA2 TTC3 IL20RA NUCB2 GNPTG SFRP1 RPL26L1 LUZP1 CDC34 ERGIC3 CKB DDX31 ADGRL2 HYI DNAJC10 PPP4R2 SERPINB10 ADIRF CKAP2 IL6 TOB1 LARS1 FTH1 MYLK IGF2BP2 RPS5 ETHE1 TIAM1 DERL2 PSMC4 COL8A1 DHX36 VPS26A COL17A1 SOX9 BARX1 TXNDC12 BZW1 PRKAR1A TCN2 SURF1 ADD1 PROM2 CPXM1 FAM204A CCT7 USP8 LEMD2 PLEKHA5 GRN RND3 ACADS MRPS24 PKN1 FNBP1L TSPAN17 JMY SNRPA1 HBEGF SETX ARCN1 GNG2 HINT2 KDM5B COMMD9 PDLIM5 HDGFL3 NOTCH3 GKAP1 JUN LCAT TLN2 MMP23B DDX24 BASP1 EPB41L2 ST3GAL1 WASL AKAP13 PACSIN3 PDIA3 LMCD1 PPA2 SRI KRT15 LRRCC1 AURKAIP1 FBL OSGIN1 RPS29 PLIN2 MRPL52 CAV1 HSD17B2 RDX HNRNPA2B1 SNF8 KAT5 GEM CIB2 COPG1 DUSP1 SIVA1 SCAND1 SERINC2 CXCR4 PXDC1 COL12A1 DOCK7 KRT14 GLTP PKIA YBX3 DDB1 SLC30A1 TCF21 NFIX IFI6 CAST BAMBI SBNO2 RING1 PRRC2C RACK1 TBX3 MAP7D1 WWTR1 CAD RASAL2 DPM3 ILF3 SPARCL1 HPF1 CFL2 NME1 KIF3A EEF1B2 SLC39A7 ACTG1 TXN RTF1 ABHD16A PPP2R5C NDUFB5 ZNF326 TSPAN11 AOPEP ANK3 ZEB1 ELL2 CD44 SNAI2 KLF2 AFDN SRRT CLIC4 DUSP6 ADAMTS4 ALDH18A1 STK38L TP53INP2 GALNT7 LUM TIMP3 CD109 TST CALM2 PID1 MANF KRT7 PRPF40A NFKBIA TUBB GADD45B RALBP1 MAT2A TGFB1 OLFML1 NENF TPR EIF3G DHRS3 GAMT RTRAF ECRG4 ASPN KMT5B DBN1 RPL19 P4HA2 IFNGR1 PIK3R1 RBBP8 APC HEBP2 SPCS2 HNRNPAB SOSTDC1 STK17A MRPL58 PBRM1 HSPB1 C5orf24 ZNHIT6 TPST1 NDUFA6 DEK CRABP2 ENG CDO1 PLTP GPATCH8 LLPH MGMT SLC12A7 UQCRFS1 NDUFV1 VDAC1 RTN4 PRDM2 CPEB2 ITGB5 SIPA1L1 DBP LGALS1 LRRC1 IRX3 SPINK5 PAFAH1B3 CRISPLD1 COL5A2 OLFML3 DIPK1C ARHGAP21 PTCH1 CPNE3 TFAP2A ARL13B SRSF5 NUFIP2 RARRES2 PHF13 CADM1 F11R DAAM1 WLS UBB NDUFA5 HCFC1R1 NDUFS5 OGN ACTG2 LAMC1 SLC40A1 TENT5A PSMC1 NDUFA9 SMC6 KDELR1 CUL3 TM2D1 RHOBTB3 MTDH PPIB PUM1 TCF12 NDUFAB1 MRPL27 PTPN11 YWHAB MT-ND5 COX6B1 TUBGCP2 AHNAK ATP5IF1 BRD3 SMAD4 PRP4K PDLIM7 CAMK1 SF3B6 FOSB BRD7 MYL6B PPP1R15B PTGS1 REV3L NFATC4 MRAS ETS1 HYPK MGP PSMB9 CA3 SMC2 ZNHIT1 POLR1F SYTL1 CEMIP2 TOPORS FBXL17 ATP5F1C SPINDOC CALCRL KRT5 CPT1A PRRC2A DNAJA1 POLR2L FN3KRP THBS4 TACC2 EIF5 AP2A2 NDUFS7 SRPK1 BLOC1S1 MACF1 ARHGEF25 NQO2 KITLG NOP56 DNAJB12 ANKRD9 TMEM223 MFAP5 CYC1 LYNX1 FAM241B PLCB1 NDUFA12 RYBP ABHD11 DST SOD1 ACTA2 CPE CHD3 TUT4 RPS27A AMOTL2 FAM13A PHF20L1 MT-ND1 LSM8 SRRM2 MT-ND4 WNT10A MCM7 EIF2S1 IL20RB PDE4B LGALS3 OSTF1 PCYOX1 NET1 SULT1C4 FSTL1 NDFIP2 CAMK2N1 ZRANB1 CAPZA2 GOLGA4 OXR1 COPS6 MED27 RPS27L PPIP5K2 TCF7L2 ATF4 PDK4 IFI30 ID1 NES NDUFB7 CCND1 HPCAL1 MRPL20 RPL27 OR51E1 SHPRH ELF2 DCTN2 ADAMTSL3 DEPP1 NCAM1 MARCKS DYNC1I2 SARAF EDN3 PPP1R12C UACA RPS18 ARL3 EPC1 DDX5 PSMD11 S100A4 FBN1 UQCRC2 EIF3L BTG1 SRSF11 RPL26 MPZL1 KIF5B NDUFS6 TXNDC17 GSTA4 CHCHD3 MCFD2 RAC1 ZNF292 DDX6 PTPRD MPHOSPH8 KANK1 LRP10 CMBL DDX39B PTTG1IP MIER1 CSAD PKM KRTCAP2 TGIF1 NDUFB3 C12orf57 RPS13 CHD6 SERF2 BIN1 C21orf91 CXCL14 WNT5A PPP1R12A EGLN2 PDZRN3 EEF1D TTYH3 EIF3A GNG5 SMARCD3 UBA52 CSPP1 PTP4A2 RNF19A MT-ATP6 ZFAND5 MRPS25 HSPA8 MYH9 CFLAR HDAC2 HSP90AA1 MVK HMGCR CANX RBM26 ECM2 BPTF JAM3 MEX3D VPS35 PPIL4 CDC42EP5 MAP1B PSMG4 SLBP PGM3 PTBP1 ARFGAP1 CDYL COPE NRP1 RSRC2 ANAPC2 GLI3 SLC2A3 NKD2 ZNF532 NUDT14 RPS7 FXR1 WHAMM EFEMP2 MIF TUBB4B DENND5A TNRC6A TKT RPL37 PSMC6 RIMKLB TES STT3A MYG1 RESF1 MEF2A FAM120A SNRPB2 NFKBIZ SCP2 MAP9 CHD1 ASPH RRAS GSTM3 IER5L KLF5 MACO1 B4GALT1 EPM2AIP1 TPMT C1orf115 AMDHD2 ZC3H12A LMF2 CCNL1 ISG20L2 PCBD2 UBE2H RBFOX2 ARL4A DCPS KIDINS220 CREBZF PHF14 NDUFA2 COX7A1 BRD10 PLVAP HSPE1 RBP2 COL14A1 ASXL1 RRBP1 YWHAH DSP TBCB FILIP1 MCL1 AKR1B1 DOK5 ADAMTS2 N4BP1 COMMD3 SLK IL1R2 MT-ATP8 BBX PDZK1IP1 FERMT2 BCAS4 EGR1 FAF2 TSC22D1 CLK1 PLK2 CEP170 DAPL1 ZNF575 SAMM50 TMEM59 KRT8 EIF3I H2AJ SGK1 S100A2 ARID5B VEZF1 GSR SEC63 POLR2F CUX1 INPP5A ENTPD5 FOXO1 RPL8 PRDX5 SUPT16H VIM SLC25A4 MICOS10 COL16A1 EIF4G2 UTP3 PALMD H2AC20 ADD3 ANXA5 TCEA3 HOXC4 MSH6 RPS16 LTBP1 RAB20 PCP4 HNRNPD ZNF358 ANXA1 FMOD RNF19B SLC3A2 ITGB1 BET1 ENDOG PNISR SLC25A28 MECOM DDX42 SAFB DDX46 HS3ST6 EML4 NANS MED30 ARGLU1 PARK7 SEMA3C HNMT CZIB TET2 ZBTB7A MYH11 DNLZ RORA SPEN GNB2 CASP8AP2 TOP1 KLK10 SLC25A33 RAD23A HDAC1 STRAP EIF3K ANAPC16 DES CAV2 TET1 TPM2 NUMBL ETS2 CCDC80 ATP5F1B IQGAP1 ACTB TRIB1 RAB11FIP2 SF3A2 TRIP10 NECTIN1 CLTB SLC44A1 NDUFB2 HMGB1 IL6ST NUFIP1 GGNBP2 USP1 SMARCE1 IFT74 TUFM ENTR1 PDCD7 CALR CNRIP1 CXCL8 SPCS1 IFRD1 THBS2 SLC39A10 STUB1 WRNIP1 MRPL22 NKTR RNF169 IKBIP LAMB2 PECAM1 UBXN4 MCUR1 SDC4 CAT SERTAD4 FST C1QTNF5 DDX17 COA1 TECR OCIAD2 FAF1 MED29 TMBIM6 SIRT1 TRAF6 NCSTN IGFBP6 AHCY DAD1 SLTM AHSA1 NIBAN1 CLDN1 IGF2 SNRPD1 KMT2E AP2S1 PLEKHO1 ITGAV SFPQ SMTN UQCRC1 FAM3C MED13L ATP1A1 TMPRSS11A ZNF428 ECE1 TFPI2 SERPINF1 RBP1 RABAC1 DZIP1 SREBF2 MTCH2 ROMO1 ERGIC2 NDUFS4 RNPEP KIF2A RPS11 SEMA4C RPS19 HSPA5 GET3 CUTA NDRG2 EIF3D PAFAH1B1 GPAA1 TOX4 ADAMTS1 YWHAG SUZ12 NDUFS2 VPS28 PMEPA1 IGFBP5 MDFI IGFBP7 COPB1 LMNB1 ALDH1A1 PCF11 USP34 IFT27 PTGES3 LMAN1 SNW1 PDE4A SMARCA2 ASH1L FAM162A PHAX SAE1 GADD45A RPS21 TCF3 PPP2CA TAF10 CSNK1G2 VEGFA SDC2 SMARCC1 ITSN1 TXNIP SMAP1 PAXBP1 SRRM1 PNN AREG SOX2 RNASEK EEFSEC DCN CPEB4 SYNE2 ARPC1B CETN3 C1R TMOD3 MAN1A2 RPSA PMP22 TUBA4A COPB2 PLAC9 SMC3 IFNGR2 SOX4 MAP1LC3A DSTN SUCO CWC15 SPPL3 LY96 MRPL17 NICOL1 SVIL SPON2 UBN1 GATM EIF1 DNAJC1 PRRG4 ITM2B FKBP5 G3BP2 ABCC9 PBX3 FAM20C RFC3 NDUFA8 GHITM CNDP2 WIPI2 SNAI1 SPPL2A CEBPD AEBP1 FIS1 MRGPRF EEA1 CSRP2 TRIM47 APP DDX1 ZNF644 ZFC3H1 HNRNPM KIF20B EIF4G1 SAP30 PKD2 CLEC3B HNRNPR BMP4 RAMP2 SRSF4 TUBB6 DNMT1 GDE1 NIFK HES1 CCT2 CTCF LPAR6 SEC61A1 ZFR MAP1A HIPK3 TSPO CLIC1 DDR1 PHF3 ENDOD1 ZC3H11A PSMB10 POLR2G ZNF827 FEZ1 CNN1 ACAP2 MDH2 FAM114A1 POSTN EPRS1 DAPK3 CMTM7 MT-CO1 FAP SLC29A1 PCOLCE HDLBP RNF214 CTH PRXL2B KRT4 REEP3 DLK1 APCDD1 ANKRD13A UCHL1 KLHDC8A HLTF PJA2 CHCHD10 PARP1 CYBA PITX1 NMRAL1 SAP18 BCL7C ROCK1 ID4 CAMSAP2 UBXN1 PLOD3 RASL11A STARD3 APLP1 TM4SF1 PURA EFR3A SPTBN1 FGL2 SYNM RNF149 NFIC RALY PDLIM4 SWAP70 TGFBI SYNCRIP RSF1 NR1D2 NSMCE1 COMMD1 SQLE GALT DDAH2 PPARG NR4A2 PSMA7 SPART ZNF395 SNRNP25 CRABP1 CAVIN1 EMP3 SF3B1 METTL22 CRISPLD2 OCIAD1 CRYAB TMEM238 MBD2 ATXN2 CSNK1A1 KRCC1 LUC7L3 CNIH4 IRF2BP2 JAK1 PPIG NDUFB9 ABHD17C CSNK2A2 NOVA1 SMAD1 PCBD1 SPARC MYH10 ERRFI1 ITPRID2 COTL1 PDS5B SMAD7 EXOSC7 UBE3C PDCL PABPC1 LMNA UBC DDOST FMC1 CALCOCO2 DHDDS ARID4B RPS28 CALM3 CACHD1 ETFB CD9 PFKP USP12 MSL1 NDUFB6 NFE2L2 RHOQ TGFBR3 PTGR1 ZNF444 ETFDH TMPO PXDN TUSC3 PGP ITIH5 THRAP3 GCC2 HYCC1 CHD9 H2AZ2 GPRC5A OSER1 CTSV SLC43A3 DLK2 TLE5 NPPC BUD31 BMP2 ZC3H13 PPM1G TM9SF3 PCSK5 IRF1 GPX8 YWHAZ IL1RAP RGMB EZR RBM5 MED13 VCAN YIF1A DPYSL3 MT-ND4L DNPH1 CENPC MT-CO2 TLN1 OGDH FN1 FDX1 CBX5 HMOX1 YEATS4 STOML2 CELF2 CTNNA1 FBXO32 SMC4 UBE2S HSPA6 NAB1 RFNG RPS9 NAP1L4 COX17 UTRN SSC5D PABPN1 ZFP36 SPR GSPT1 COPZ2 IGSF8 TMEM147 RCN2 CSRP1 MEIS2 SON HSP90B1 U2AF1 VPS36 TMTC2 JMJD1C SLC35B2 TUBB2B SAFB2 CAVIN3 STRN3 SEC61G PLAU PINK1 LAPTM4A LIMCH1 SELENBP1 SMARCAD1 MSRB3 SRSF7 NSD3 BHLHE40 POFUT2 TMEM59L OAZ1 STX8 RPS14 UFL1 KCMF1 ACBD3 AFF1 ZNF106 PTPMT1 PNPLA2 NPDC1 KIAA2013 RAB21 IER3 TRAPPC5 SEC62 GFRA2 TPT1 NSRP1 ROCK2 HNRNPU LIMA1 TRIP11 MIA3 KLF4 DRAP1 DENND6B PDCD5 PSMD12 IGFBP2 TIPARP GLS ZFTRAF1 PER1 MACROH2A1 SUCLG1 RFC4 BEND5 UGCG TGFB2 EHF AGRN CCDC186 BUD23 FBP2 SAMD9 CMC1 RND1 PSMD2 NCOR1 MAN2B1 DCTN3 NR2F2 MRPS23 RPL10A BLVRB IGF1 FBLN1 BDP1 BAZ1A UBL3 MRTFB MTCH1 EEF1A1 RNF181 TCEA2 RNPC3 LDHA FHL3 CWC27 CAPN1 ARHGAP10 MFGE8 BCL3 MT-CYB SENP6 CFDP1 OLA1 N4BP2 SLC25A3 NME2 C1S DAB2 EFNB2 NEDD9 BRD2 UQCC2 RNASEH2C MEX3C AKIRIN1 TACC1 SNRPN UMPS ACAA2 ZNF277 REL CLDND1 CHP2 PRDM1 METRNL PPP1R14C BCL6 RNF130 HK1 MFAP1 CCN2 CHCHD1 GADD45G BMP7 ATP2B1 CDH13 NFKBIB PNRC1 ACTN1 LAMTOR2 COPS3 KLF10 FDPS NDUFA13 TUBA1B SSR3 RFC1 RPL21 ABHD17A STX11 FZD6 SSRP1 DNAJC21 DDIT3 EIF5B ADM TCF4 HIVEP2 RPLP0 NT5DC2 MT-CO3 NVL PGLS CALD1 H2AZ1 RIF1 ZSCAN21 CXCL12 ANAPC13 PAFAH1B2 SPATS2L TNFAIP6 OTUB1 LCMT1 MED21 VIRMA RPLP2 TRIP6 HSDL2 CDKN2AIP PRMT1 YY1 MBIP FNDC3B URI1 FERMT1 PHF10 CCNG2 VCP ID3 ZSWIM6 PTOV1 PROS1 RAD21 CCS NR4A3 LYPD2 GINM1 MYL12A BCLAF1 AKAP12 NEXN ECHDC1 ZBED5 TTC14 LSM7 SBNO1 ESAM DDX18 TJP1 TRIB2 ACSL3 KDSR DDTL MT-ND3 NUDT2 CCAR1 CDKN1A S100A12 SLC22A17 ZEB2 LONRF1 RPS20 BARX2 ESF1 WDR43 MEX3B NEDD8 CLCA2 HNRNPK PSMD8 NCK2 ARHGAP5 MGST3 TAX1BP1 EIF3H PTGR3 GNA11 MRPL11 COL1A1 EIF4A1 CCN1 FRZB EMP1 USP7 ARHGDIB FOS PHIP RBPJ CEP295 BTG2 BANP POGLUT2 ISG15 TNC KRT19 LBR LAMB1 RIPK1 ZNF24 DBI RBBP6 CDV3 CNTLN RGS16 ANP32E KDM1A MT-ND2 PAPSS1 CBR3 EIF4A2 CSNK2B MEIS1 PIM3 ZMYND11 RALGPS2 BIRC2 TMEM43 SERTAD1 GOLIM4 TSPAN15 ATP1B1 PDGFA MSRB2 MOSPD3 UBAC1 SF3B5 TUBB2A ATAD2 SLC20A1 C1QTNF7 MMP2 PHB1 BTG3 JAG2 PPA1 RFXANK FUS ITGA6 TCP1 ETAA1 EIF4A3 COL4A2 NSMCE4A APLP2 MGST2 PLBD1 B4GALT5 LRRC42 RANBP2 POLR1D DECR1 AKR1A1 PKDCC EFHD1 THEM5 FKBP11 GLB1 SPAG9 ANXA3 NOP53 APOE CIRSR TMED4 NDUFB4 TNS2 MGST1 SGCE SERBP1 RRM1 NDUFS3 SELENOM ARHGEF19 FAIM MRPL41 TRIM28 LIFR ZFP36L1 S100A8 HSPH1 PSMB5 SNX3 REEP5 MLLT3 SUB1 EMC2 LENG8 TFDP2 BCAP29 EMP2 ALCAM NDUFB10 CARS2 ACVR1 GIPC1 DLC1 PCM1 SDF4 NASP ISYNA1 NR1H2 UHRF1 ATF3 S100A13 F2R GSN FNBP4 LTBP4 RNF187 TNRC18 KAT6B LAMTOR4 CEP112 VDAC2 IMPDH2 ATXN7L3B AKAP9 PSMC3 EIF3E CCDC107 ARHGAP29 KIF21A SUPT20H RPL32 EIF2AK4 CACYBP GPX1 FILIP1L CLINT1 C1QTNF2 COL6A2 ACIN1 OAS1 STC1 TMEM160 KRT17 NUDT16L1 ADGRG1 OTUD4 RRAD IK COL4A1 ATP5PB TARS1 RPS23 COX5B CAMLG TNXB WNK1 DUSP7 MLLT10 PTN NUDC DHRS7 CUEDC2 ACAT1 CCT8 RDH10 BCHE THBS1 AHI1 EMC7 S100A10 CKAP4 MAPRE2 HP1BP3 CSGALNACT1 USP16 JAG1 PDGFRL RAB14 CCT3 RSPO3 IDI1 CYRIB ATP6V0B GNG11 DLL1 TAMALIN MAN1A1 TBCA CAB39 HSPB8 CAPRIN1 XRN1 ILKAP S100A11 APRT JDP2 CCDC88A UQCRQ RPS10 CSF1 BAG3 PSME1 CHORDC1 ECM1 PPP1R35 MDK PLCD1 SERPINH1 IFT43 FKBP7 FGFR2 CEP290 LRRC17 AK1 PHACTR2 NOP58 NAA38 JUNB EIF4E2 CDKN1C SLCO4A1 PDAP1 CDC5L RCAN2 KLF13 COX8A NUP50 KCNK1 AK2 HERPUD1 U2SURP ELOF1 UBTF RBM8A MPZL2 ACSF2 RNH1 MYC ARID4A MIDN SF3B2 RASSF8 TMEM263 BZW2 PSMB2 YTHDC1 RHEB

Column: Supplemental_Tables.xlsx-Table_S27-Table_S27_Statistics_of_common_up-_or_down-regulated_differentially_expressed_genes_DEGs_in_the_same_developmental_stage_between_sheep_and_goats
Caption: d42, d49, d56, and d90 was dissected from sheep and goats (Supplemental Fig. S1A; **Supplemental Table S1**)
Genes (709): RALGPS2 ITM2B ZEB2 SRRM1 PPIB PAFAH1B3 KHDRBS1 PTN SNRNP200 DNAJC10 FST EIF3L PHACTR2 SNX2 ARL3 PDLIM4 AREG PCBD1 TBCA FAM114A1 BMS1 SIVA1 XRN2 PTGR1 HS3ST6 SMC6 HMGCS2 SMARCC2 GOLIM4 NOVA1 TMEM132C BCHE TSPO NRDC SUPT16H CTR9 IFNGR2 CLEC3B OLFML3 DNAJC1 ITGB4 RASSF8 SF3B2 PSPC1 ID4 MMP2 TUBA1A FNBP1L FBLN1 COX6B1 MGST2 CALR EPM2AIP1 NDUFV1 RRBP1 MYH11 INKA1 SCRG1 SUB1 DRAP1 NDUFA12 CWC15 SMARCA4 ZNF428 SRRM2 RNF214 MDK ZC3H12A SULF1 NOL7 PTH1R BLVRB COL12A1 ROMO1 ZNF326 PTOV1 RPS11 STAMBPL1 ACAT1 MTPN SLC2A3 MT-CO1 SLC39A10 TCF7L2 DOCK7 HNRNPU HSPA8 NEXN ARCN1 MMP23B S100A4 NAP1L4 FOSB AP3B1 NCBP3 COL11A1 RSF1 MRPS23 JAK1 SRPK1 RAB21 LUC7L3 SVIL SUCLG1 PKM CADM1 SRSF11 ECM1 GALT RPL26 UQCRFS1 TM9SF3 NIFK HES1 LIMCH1 RSRC2 HPF1 UBA2 IRF1 AHCY IGFBP6 SPON2 FBP2 EDN3 OGN APRT SEMA3A KIF2A IL6 PNISR DAB2 TEX264 SSRP1 PDCD4 BTG2 ETFB TIPARP SGCE YWHAB DECR1 EXOSC7 YTHDC1 TST ADIRF BCLAF1 GPATCH8 KDM5B UQCC2 FABP4 TRIP11 PPP4R2 HNRNPD ZC3H13 RBFOX2 ZNF292 SEC63 ANAPC13 RAD21 HELLS CDC5L UACA PHF14 CPXM1 FNBP4 CETN3 DLK1 DDX17 IFT74 RPSA CHD3 CSRP2 HP1BP3 GALK1 CHCHD10 PDLIM7 RPL19 RPL32 CDKN1C LUM EIF4A3 DDX46 MDH2 KRT4 TCP1 CD9 UQCRC1 FSTL1 SFRP2 ANXA1 PCF11 PARP1 CHD6 PRTFDC1 SELENOM DCTPP1 EIF3A SOD1 TRIM28 SIRT1 SIPA1L1 FAF2 PPARG COL4A1 ITIH5 MTCH2 MT-CYB CDC7 ACSF2 ADD1 NIPBL FDPS ACAA2 DSP BRD3 NDUFAB1 MT-ND1 VPS28 TIMP2 DHX36 DPYSL3 SEC62 PHGDH SELENBP1 TUBA4A ZFR ADD3 ASPN DDAH2 SERPINH1 ATP5F1D TFDP2 SDF4 TPM2 FXR1 MT-ND5 CALD1 ACTG1 UQCRC2 SFRP1 RDX UBB RNASEH2C P4HB ARPC1B ACTB HDAC2 COXFA4L3 ADH5 RGCC FUS CCT8 NKD1 SLC25A4 RBPJ RBM5 HSDL2 TOB1 USP8 ASH1L IGF2 ARGLU1 MORF4L1 DDX42 PLEKHO1 ACIN1 EIF2AK4 DHX9 SPAG9 PTCH1 ARHGAP29 DHRS7 PECAM1 EDNRA MGST3 XRCC1 PHF13 TCF21 EPB41 COL6A2 KIF5B ATF3 NFE2L2 BTG3 CEBPD S100A10 KRT15 COL17A1 PRPF40A PRRC2C P4HA2 SMARCA2 PAK1IP1 MT-CO3 UFL1 TECR H1-0 BHLHE40 HSD17B2 CNN1 COL14A1 HNRNPK SLITRK6 SYNCRIP RNASEK SMC3 EMP3 EEF1D CCNI PAPSS1 HSP90B1 THBS4 MARCKS MTDH EHMT2 PHF20L1 FTH1 RBM26 CNTLN CYP26A1 ARMH4 HNRNPA2B1 ACTG2 SPARCL1 IGFBP2 ARHGAP28 GPX1 RBM8A VIM SMARCE1 CDKN1A DDX24 U2SURP EIF4G2 POSTN KAT6B RFC1 BPTF MFAP1 PSMB2 EIF1 SCAND1 ID3 TUFM HNRNPH1 COX8A MED29 TCAF1 CSPP1 FOS SFPQ NOP53 RAI14 PRKAR1A SRRT PDGFA G3BP2 MCM5 RARRES2 KLF2 ACTA2 ERGIC3 POLR2F CCS ITGA6 DYNC1I2 TPR KIDINS220 TXN SPART MGST1 CAV2 BMP4 HSPA6 FAM162A ACSL5 PSMB5 SF3B1 PPM1G SPATS2L SPARC RCN2 DAPL1 COL1A2 ISG15 ABHD11 FAM204A PPIL4 TNNI1 LAMB2 PDIA3 NDUFS2 USP1 OCIAD1 ATP5F1B COL5A2 OSBPL8 PHF3 HAPLN1 MPDZ NSD3 MPHOSPH8 ADAMTS1 APP KRR1 NSMCE2 GSN ETFDH SMARCC1 CWC27 DDX5 NIT2 COPB2 TBC1D12 MYLK BARX2 PITPNB FIS1 PDZK1IP1 AK2 CTCF RPL26L1 RPS20 KRT17 ZNF24 IGF2BP2 SMARCD1 NME2 LRRCC1 CEP170 ARL13B PCDH18 NKAPD1 FKBP7 FAT4 TMEM263 EIF3E IMPDH2 COL1A1 XRCC5 COMMD1 RNF19B MT-CO2 ZNF622 SNCAIP EIF3G HDGFL3 PROS1 MYH10 LIMA1 PTPRD CDC42EP5 CLCA2 MEIS1 PCYOX1 MTF2 TMEM147 LSAMP THAP12 LMAN1 ADGRL2 MACROH2A1 MRPS25 PTPN11 DDX18 PCM1 JUN ATP1A1 ILF3 DBN1 PARK7 LSM7 DNMT1 LRRC42 IER3 COL6A3 NEDD8 CENPW SRP72 SERF2 TLN2 RPS27A TOP2A S100A8 NES LYPD2 NICOL1 NENF FN1 SNAI2 PALMD S100A2 PRMT1 TUT4 TMPO APOE CCDC80 PDAP1 SRGAP1 DBP ANK3 THEM5 NFKBIA GFPT1 SMC2 ITGB1 POLR2G MSH6 DNPH1 FBN2 SNRPB2 DOK5 CCND1 TPT1 CAST MAP1B SMTN CLEC11A MBIP COPS3 BZW2 KMT5B C11orf58 MGP PCK2 TRIP6 DBI YY1 RNF169 PHIP SSC5D TCF12 RPL37 DDX1 ACBD3 COL8A1 BCL7C TMED4 OAZ1 ATP2B1 ACSL3 RNF20 DNTTIP2 RTF1 ID1 SLC25A3 CYC1 KRT19 DDX6 MT-ND4 TCEA2 METRNL CANX SNW1 GNG2 PRXL2B HSPB1 TTC3 JAG2 ITGA4 DDX31 CXCL14 IGFBP7 LOX SON GADD45G CKB IGFBP5 MRPL17 CCT3 SERPINF1 ACAP2 TCF4 COL16A1 YTHDF2 NDUFS3 SF3B6 CBX5 ELOF1 LPAR6 FGFR1 PCOLCE CTNNBL1 DNAJC7 IK NSFL1C SYNE2 MSMO1 CPE UQCRQ ENY2 ETHE1 LMNB1 SERBP1 RBP1 STRN3 UPF2 RBP2 TXNDC17 ETS2 LGALS3 PLEKHA5 UHRF1 HNRNPM PLIN2 SLC4A1AP SRI TUBB ITSN1 PAXBP1 BBX MEIS2 NFIX ILKAP CLTB RTRAF TMEM238 COPB1 UBC USP16 CLIC1 CCDC88A SOX2 CDH13 SUDS3 RBBP6 SAE1 UBTF PPIG PHAX MESD RSPO3 ATXN7L3B S100A12 POLR1D CKAP4 ATP1B1 IFT27 ABCC9 SPINK5 SART3 PLAC9 ROBO2 ZMAT2 NUDT14 COLEC12 CUX1 S100A11 ASPH NDUFB9 PDGFRA HSPH1 VCAN FILIP1L ZEB1 DLK2 EIF5B CRYAB LMNA AFF3 CYBA WLS DDOST PSMB8 RALA HINT2 MT-ND3 NFKBIZ CMBL LGALS1 DEK NDUFS4 CHD9 GJC1 GADD45A DST TP53BP1 MT-ND2 ATAD2 ALDH1A1 RALY IFT43 PSMC3 SNRPD1 KIF3A ATIC SQLE MAP1A THRAP3 PRP4K KRT5 DCN KLF5 TINAGL1 PNN NCAM1 DDX39B EFEMP2 NDUFS6 MT-ATP6 CCAR1 DCTN2 CAPRIN1 S100A13 KLF10 CDH11 AKAP12 COPZ2 KRT7 DNAJC9

Column: Supplemental_Tables.xlsx-Table_S32-Table_S32_Core_regulatory_transcription_factors_TFs_of_the_differentially_expressed_genes_DEGs_in_different_developmental_stages_in_sheep
Caption: d42, d49, d56, and d90 was dissected from sheep and goats (Supplemental Fig. S1A; **Supplemental Table S1**)
Genes (95): TAF9 CDC5L KLF13 EP300 PHF8 PHOX2B RBMS1 ETV2 ELK3 ELF2 NFE2L1 NMRAL1 JUNB PBX1 FUBP1 KDM5A FOSL2 RXRG AKR1A1 TP63 E2F3 POLR2A YY1 EGR3 CUX1 NFE2L2 JUND TCF12 SMAD1 JUN SOX5 SMARCA4 SOX9 SFPQ NR1H3 HOXA6 SIN3A MEIS1 TET1 SMARCB1 ETS2 GATA6 ATF4 OSR1 EBF1 PRDM5 TBX2 NFYB REL GRHL1 LEF1 E2F1 ZBTB20 HOXB9 CREM ELF1 FLI1 IRF9 RORA PITX1 TCF7L1 DLX5 GTF2A2 HOXA3 SRF FOSB ELK1 IRF1 MEF2A ZNF445 HOXB7 MEF2C TFAP2A ETV6 MEIS2 CREB3L2 HOXA7 KDM4C HMGA1 IRF2 FOXO1 KLF2 HOXA5 ZNF554 FOXP1 ZKSCAN1 SOX4 VPS72 MYB KLF3 ATF3 ARID5B PRRX1 STAT1 HDAC2

Column: Supplemental_Tables.xlsx-Table_S32-Unnamed_2
Caption: d42, d49, d56, and d90 was dissected from sheep and goats (Supplemental Fig. S1A; **Supplemental Table S1**)
Genes (118): NFATC2 DEAF1 ASCL1 SOX15 JUN YBX1 MEIS2 TRPS1 TRIM28 IRF7 PPARG MXI1 BACH1 PKNOX1 SIN3A NFE2L1 ZNF12 POLR2A PRDM1 STAT6 KLF5 NRF1 ETS2 ZNF652 ZFP62 HOXA6 ELF4 SPAG7 ETV1 TP53 ELF1 FLI1 ZNF414 HSF2 TCF12 NFE2L3 GRHL2 SRF ATF4 CEBPG REL KLF10 CREBZF TP63 IRF1 FOXP1 BARX1 JUNB MEF2A NR2C2 RXRG CHD1 NFKB2 IRF8 IRX5 MYC AKR1A1 FOSB MTF1 CUX1 E2F3 MYB IKZF2 NFAT5 RARB TBX3 CEBPB ETV2 TFAP2A POLE3 PLAGL2 HAND2 KLF3 SMAD1 NFIX ELF2 DDIT3 FOSL1 RARG IRF9 NR2F1 NFKB1 FOXN2 MEIS1 RUNX2 PATZ1 TEAD4 ATF3 EGR3 SFPQ KLF2 LEF1 CBFB NFATC1 EGR1 HES1 BRCA1 ETS1 CTCF EZH2 ATF6 FOXF1 MYBL1 SOX10 RCOR1 KDM5A SOX6 PPARD HMGA1 FOS YY1 EP300 CEBPD OSR2 TFAP4 FOXA1 ELK3 DBP

Column: Supplemental_Tables.xlsx-Table_S32-Unnamed_4
Caption: d42, d49, d56, and d90 was dissected from sheep and goats (Supplemental Fig. S1A; **Supplemental Table S1**)
Genes (109): FOXO1 BACH1 EBF1 NFKB1 EHF SMARCC2 RFX5 ZNF362 IRF7 NFIX NFIL3 KLF3 ZNF410 FOXK1 PRDM1 JUND GATA6 KLF5 EP300 E2F8 NFYC ZMIZ1 ZNF84 NR3C1 ETS1 OSR2 ATF3 ZNF236 NFATC3 CLOCK IRF2 SOX6 HIVEP3 SREBF2 IRF9 POLR2A PITX1 TCF4 NFATC4 EGR1 ELK4 IRX3 FOXJ2 FOXF1 REL CTCF ETV2 NR1D2 YY1 TP63 ZBTB7A PPARA ZNF445 E2F3 ELF1 TEF MEF2C RXRG TP53 BRCA1 RFX7 ETS2 SAP30 ATF4 TFAP4 TFAP2A NFAT5 PPARG ELK3 GRHL1 FOS SIN3A IRF3 FOXK2 EZH2 SOX4 DDIT3 BCL11A JUNB MEF2A NR1H2 ZNF484 KLF13 PRDM11 SRF NR2F6 MYC ATF2 STAT3 CHD1 ZNF45 NFE2L2 NFE2L3 RFXANK TCF7L2 ELF2 FOSB ZBTB20 SOX2 AEBP2 KLF10 MAFF JUN RBAK RARG ZBTB33 ZNF184 TAF7 TEAD1

Column: Supplemental_Tables.xlsx-Table_S32-Unnamed_6
Caption: d42, d49, d56, and d90 was dissected from sheep and goats (Supplemental Fig. S1A; **Supplemental Table S1**)
Genes (171): HOXD3 RFX3 YY1 NR2F6 DNMT3A MEIS2 MEF2D ZNF143 TP53 REST EZH2 NFYC ZNF524 STAT3 BCL3 ETV2 TP63 ZNF567 GATA3 EHF FOXP1 CAT GZF1 NFIA MEIS1 KLF12 ZNF740 ZBTB7A TBX3 TCF4 ZNF432 SOX4 RBPJ THAP1 E2F3 RB1 LEF1 CTCF FOXO1 BANP STAT1 BCL6 CEBPG ZNF335 TCF21 ERF NR1H3 DMRTA1 ZNF226 JUN SOX15 GTF2IRD1 SOX5 TBL1XR1 NCOR1 ELF2 HDAC2 ZNF713 ZNF300 DBP GABPB1 RUNX2 HDAC6 NFKB1 SUZ12 ZBTB33 IRX3 ATF3 PHF8 ERG TFAP2A CLOCK BCL11A CEBPD EGR1 MGA NR2C1 FOXK1 PITX1 SP1 FOSL1 SOX10 SP3 NFIX TCF7L2 CREB1 ATF2 TEAD4 MEF2A MTF1 PPARG FOXJ2 POLR2A RBBP5 ZFP64 BRCA1 EBF3 EP300 RCOR1 ZNF628 NFAT5 MAX PIK3C3 ELK3 SMAD1 FOS NR3C1 RELB SOX9 HIVEP2 MECOM FOSB ZNF33B ZNF445 CEBPB ATF4 GRHL1 EGR3 KLF13 AEBP2 ZNF684 HMBOX1 NFE2L3 TEAD1 HOXD9 ZFPM1 CREM REL GABPA IRF2 SFPQ TCF12 PRDM1 IRX5 STAT6 PRDM4 MYBL1 SOX2 JUND MYC ZNF629 DDIT3 ETS1 HSF2 JUNB KLF3 BCL6B SREBF2 TIMM44 TCF3 IRF1 ARNT TWIST1 NFKB2 BACH1 TCF7L1 GTF3C2 SMAD5 NR2F2 FOSL2 POU2F1 AKR1A1 TRPS1 ZNF449 ELF1 TBPL1 CUX1 RBFOX2 IRF7 STAT2 NFIC

Column: Supplemental_Tables.xlsx-Table_S32-Unnamed_8
Caption: d42, d49, d56, and d90 was dissected from sheep and goats (Supplemental Fig. S1A; **Supplemental Table S1**)
Genes (189): ZNF236 DDIT3 RBM3 CCNT2 GATA3 HIVEP2 GTF2IRD1 CEBPD PDLIM5 DBP CEBPB NR3C1 FOSB AR NFE2L2 SMARCC2 MEF2A IRF4 CREB3L1 CUX1 CREB1 MEIS2 XPA MLX EGR1 ETV3 NR1D1 ZNF248 ELK3 THAP1 SREBF2 KLF12 GATA6 ZFP64 ATF4 FOXA1 ZNF296 CTNNB1 CBFB FOXP1 PITX1 PHF8 HOXA5 ZBTB33 PKNOX1 PRDX5 ATF2 PPARG JUNB ETS2 ETV6 GTF2F1 BCL6 NFE2L3 RREB1 CLOCK TCF7L1 FOS KLF10 RARG CEBPZ E2F3 YBX1 THRA ZNF335 IRF7 RAB14 PURA HOXB7 TP53 ZNF526 GABPB1 IKZF2 MYBL1 ZNF660 MAX PRDM5 NR2C1 TCF4 EBF1 SOX6 TCF7L2 PIK3C3 ZC3H7A YY1 RBPJ ZNF200 NFKB1 ZEB1 RFX3 FOXP2 NFIC IRF2 SOX9 RELA NR2F6 ERG JUND MEIS1 TRIM28 BACH1 POLR2A ZNF32 IRF3 CTCF GTF2A2 KLF11 IVD NFIB ETS1 MYC ETV2 ARNT CREB3 IRF9 ZNF555 SRF ZBTB7A MEF2C TFAP2A ZNF143 DNMT3A HOXC5 BRCA1 ZBTB41 ELF1 NFIL3 TP63 SMARCC1 TWIST1 ELK4 FOXO3 BARX2 BCL11A ARID3A NFE2L1 GTF3C2 BHLHE41 GABPA RUNX2 TEAD1 STAT4 NFKB2 CSNK2B CHURC1 TAF7 TCF12 SP4 ATF3 ZNF281 TFAP4 MAFF PBX1 TCF21 USF2 ZNF362 ELF2 TEAD4 MECOM ZNF35 PARP1 CHD1 GTF3C5 KLF3 GRHL1 TRIP10 ATF1 NFATC2 ZFP82 DEAF1 FOXN3 TFCP2 NFIX ZNF567 FOXO1 JUN REL SOX4 ZNF148 STAT1 NFIA EGR3 SOX2 NFYC IRX3 RBAK EP300 TBL1XR1 CEBPG

Column: Supplemental_Tables.xlsx-Table_S32-Unnamed_10
Caption: d42, d49, d56, and d90 was dissected from sheep and goats (Supplemental Fig. S1A; **Supplemental Table S1**)
Genes (81): NFIL3 NFIB MLX NFIC DDIT3 FOXO1 ELK3 EP300 GRHL2 IRX3 TP53 MZF1 ATF4 RFXANK POLE3 MYB FOXN2 ZNF182 SOX15 SMARCA5 CUX1 CEBPG MYBL1 TCF12 IRF3 ELF3 ZBTB7C BACH1 STAT3 STAT1 E2F3 POLR2A PBX1 SIN3A MAX ATF3 JUND MAZ NR2F6 TCF4 SP3 GAR1 FOSB PURA JUNB TFAP4 IRF1 NFAT5 NFKB2 MYC TRPS1 ETV2 GTF2F1 MEF2A SOX9 FOXP1 THRB TRIM28 ELF1 GABPA IRF2 TFAP2A PBX3 TCF21 JUN SETDB1 EGR3 SOX2 E2F8 ETS1 NFKB1 MECOM YY1 FOS BCL11B GTF3C2 CHD1 GOT1 ARNT SOX6 CEBPD

Column: Supplemental_Tables.xlsx-Table_S33-Table_S33_Core_regulatory_transcription_factors_TFs_of_the_differentially_expressed_genes_DEGs_in_different_developmental_stages_in_goats
Caption: d42, d49, d56, and d90 was dissected from sheep and goats (Supplemental Fig. S1A; **Supplemental Table S1**)
Genes (147): ZBTB7A ZNF470 NUCB1 JAZF1 GATA3 WRNIP1 CUX1 FOXA2 TEF ZNF84 EGR1 JDP2 KDM5B FOXP4 GATA2 IKZF1 ID4 PSMC2 CLOCK MEIS1 CREB3 GATA6 ESRRA DLX1 MAX BARX1 IRF3 RUNX3 ETS1 DLX5 SRF NFKB1 ATF2 NFKB2 TP63 SND1 POU2F1 MYLK ZNF397 RXRG ATF4 EZH2 MYC YY1 ZXDC HOXA7 EP300 RFXAP ZFP1 ZNF248 STAT6 IRF2 E2F7 MTHFD1 GTF2F1 NFE2L1 E2F3 ZNF217 MEF2A IRF7 CEBPD TEAD1 NKX3-2 OSR1 TCF3 PURA PAX8 FOXF1 THRB BCL11A PAX5 KLF4 PRDM1 ARID3A HOXB6 MYCN CTCF RCOR1 GATA5 VDR ZC3H11A IRF8 CEBPG TEAD4 RFX5 ATF6 FOXO1 KLF10 JUN PHOX2B ATF3 FOSB STAT1 HIVEP2 CHD1 ETS2 REL ETV6 CREB3L1 ZNF214 HAND2 RUNX1 TCFL5 ELK3 TRPS1 HOXB7 KDM5A HOXA5 HINFP SP1 ZNF572 STAT3 SIN3A KLF3 NFIL3 HSF2 IRF9 PKNOX1 E2F2 NFATC4 FOXF2 TCF7L2 TGIF1 MECOM HOXA6 THAP1 BRCA1 HDAC1 SNAI1 ZNF274 E2F8 ARNT TBL1XR1 FOSL2 HLTF GABPA JUNB BACH1 PPARG DDIT3 HDAC2 RARG STAT5B FLI1 ELF1 RELA MEIS2

Column: Supplemental_Tables.xlsx-Table_S33-Unnamed_2
Caption: d42, d49, d56, and d90 was dissected from sheep and goats (Supplemental Fig. S1A; **Supplemental Table S1**)
Genes (188): ATF6 RAB14 BCL6 PHF2 GATA5 SETDB1 NR2C1 ZNF667 SOX8 PPARG RFX5 FOXF2 GATA3 NFAT5 YEATS4 GATA2 RARB MTA3 ATF1 PBX1 HMBOX1 JUN HOXB2 HLTF ELF2 NFKB1 SOX6 ZNF454 MEIS1 ETV6 IRF7 EGR1 YY1 CHD1 ELK4 RELA ELF3 SP3 TCF3 GTF2F1 LEF1 KLF3 VDR GLIS1 NFYC CBFB IRX3 SMAD1 MYC SOX4 FOXP2 NFIC FOSL2 RUNX3 GTF2A2 SP1 ZBTB20 NFIL3 MYB RXRG SIX1 CTCF NRF1 ELK3 STAT3 MEF2C NR1D2 PRKAA1 E2F2 ATF3 MLX DEAF1 XPA RBBP5 STAT1 TCF12 KLF5 ZNF274 CREB1 HIVEP2 THRA JUNB PRDM4 FOXA2 FOS FLI1 MYCN RUNX2 FHL2 CEBPG SP4 NFIB ANXA1 HSF2 MEF2D ARNT OSR2 ZFP14 SIN3A FOXP4 GATA6 HAND2 NFYB ZNF354B SREBF2 TCF7L2 TGIF2 MGA FOXO3 RBPJ SOX5 NFIA ETV3 FOSB MTF1 BRCA1 IRF3 KDM5A MAFB KLF13 EMX2 HOXC5 EGR3 KLF10 ESRRA SRF ZNF470 REL CREM ZNF205 PRDM1 MEF2A ARID3A NFIX TP63 HES7 ZNF624 RFXAP HES1 IRF1 IRF9 HOXA1 ZNF555 ATF4 ERF HOXA7 CEBPD KDM5B E2F3 ZSCAN2 SMAD4 HESX1 KDM4B EZH2 RBBP9 LMO2 EP300 TCF7L1 BCL3 ZFP64 HDAC2 POU2F1 KLF4 ZEB1 NFE2L3 NFKB2 SOX18 SFPQ THAP1 TRIM28 TP53 NR3C1 DLX5 ZFHX3 KLF2 ELF1 IKZF1 MYBL1 FOXJ3 GTF2IRD1 MKX SMARCA4 FOXF1 MEIS2 FOXO1 HSF1 IRX6 HIF1A

Column: Supplemental_Tables.xlsx-Table_S33-Unnamed_4
Caption: d42, d49, d56, and d90 was dissected from sheep and goats (Supplemental Fig. S1A; **Supplemental Table S1**)
Genes (133): PURA ATF4 MLX ZNF184 TEAD1 NFATC3 MEIS1 GATA2 RBPJ MAZ FOXF2 USF2 FOSL2 ZNF235 KLF11 HIF1A ELF2 LEF1 VDR TFEB BRCA1 FOSB TEAD4 MYB EP300 GTF2F1 BCL3 FOXO1 RUNX3 NFIL3 ZBTB7C NFATC4 CHD1 ZNF639 ZNF354C IRF9 SAP30 NFKB1 DLX3 MECOM ZNF148 HOXA7 ZNF382 SP4 EGR1 KLF2 RARB MEF2A TP73 GATA6 THRB HDAC2 TCF7L1 HOXB2 CEBPB BACH1 FOXP2 RORA GRHL2 TCF12 E2F8 ETS1 SIN3A CEBPD ZMAT2 MZF1 TCF21 SRF E2F2 RFXAP MYC SMARCA4 STAT2 IRX2 JUN HINFP ESRRA HSF2 SSBP3 METTL14 NR1H3 ETV3 ATF3 YY1 NFKB2 NFATC1 PITX1 FOS GTF3C2 TCF3 PRDM1 PRDX5 ELK3 FLI1 ZNF569 CREB3L2 REL NFIX E2F6 POU2F1 BARX1 ZNF335 TFAP2A NMRAL1 STAT5B ZNF768 HIVEP1 KLF13 FOXP4 IRF2 RELB OVOL2 KDM5A KLF4 SMAD1 NR4A2 SREBF2 E2F3 KLF10 GABPB1 TGIF2 ZNF629 DUSP26 RUNX2 GRHL1 STAT1 ARID3A MEF2C DEAF1 SOX18 THAP1 HES7 P4HB

Column: Supplemental_Tables.xlsx-Table_S33-Unnamed_6
Caption: d42, d49, d56, and d90 was dissected from sheep and goats (Supplemental Fig. S1A; **Supplemental Table S1**)
Genes (130): SMARCC1 HES1 MEF2C TEAD1 IRF9 ETS1 EGR1 SP1 ZNF354B FOXJ1 SOX15 EGR3 KLF10 EZH2 ELF2 SOX6 DEAF1 SNAI2 TFAP2A GRHL2 NFKB1 RUNX3 NFKB2 SOX8 FOXP2 NFYB STAT1 TCF7L1 BCL11A ZNF524 GRHL1 NR2C2 E2F2 CREB3L1 NR1D1 CHD1 BNC1 FOXA2 ELF1 BRCA1 PHF2 MEF2A ZBTB7A SOX4 FOXP4 ZNF358 GATA5 MAX NR2F2 HOXA7 NFIX PBX1 NFIC HIVEP1 IRF1 ARNT ZNF639 POU2F1 DDIT3 ZNF613 MEIS2 IRF7 MEIS1 STAT3 ESRRA SRF HIVEP2 CEBPD KLF4 IRF2 ATF4 NFE2L3 NFATC4 JUN TP53 FOS THRA BCL3 ELK3 DLX2 MAFB CUX1 SOX5 ETV3 ARID3A JUNB CREB1 CEBPG ZNF143 TRPS1 RELA YY1 E2F3 NFE2L2 BBX BCLAF1 TBL1XR1 RUNX2 FOXJ3 RFXANK DBP TCF4 NR3C1 FOXO1 GATA6 NUP107 WT1 RARG RCOR1 GTF3C2 EP300 SREBF2 KLF2 FOXK2 BCL6 CREBZF FOXK1 IRF3 FLI1 CTCF TEAD4 ETS2 PPARG NR2C1 SHOX2 GATA2 REL ATF3 FOSB HDAC2

Column: Supplemental_Tables.xlsx-Table_S33-Unnamed_8
Caption: d42, d49, d56, and d90 was dissected from sheep and goats (Supplemental Fig. S1A; **Supplemental Table S1**)
Genes (229): RREB1 MECOM ETV6 TRIP10 MEIS1 SRF GTF3C2 MEF2C IRF1 HDAC2 FOS TCF4 JUNB ZNF175 ETV3 KLF2 SOX4 PITX2 ZNF572 EZH2 NFKB1 CREM RUNX2 IRF7 TP63 RAB14 ZNF217 ERG ZNF768 GATA3 NR2F1 GTF2F1 FOXO1 HES7 BCL6 KLF4 ARNT TCF7L2 JAZF1 SMAD1 HLX NFATC2 GLI1 HIVEP2 SMARCA4 KDM2B NFATC4 STAT1 SETDB1 BCL3 KDM4A ELK3 FOXO3 THAP1 RELA FOSB SNAI1 ELK4 E2F8 PPARA EGR3 DMRT2 SOX8 ACO1 BCL6B BRCA1 GZF1 DLX2 PPARG ESRRA GMEB2 NFKB2 PKNOX1 TP53 ZNF35 ZBTB44 RARB TCF12 IRX5 HOXA7 ATF1 ATF3 ZBTB6 TCF21 SMARCC1 CDC5L KLF3 ZMIZ1 SIX5 RBPJ STAT5B GABPA HOXB2 RBBP5 IVD ARID3A FOXF2 CENPB ETS2 CNOT4 FOXN3 YEATS4 ZNF283 SP1 SOX2 NPAS2 EP300 ZNF358 ZNF148 ZNF554 CHD1 NRF1 HIVEP1 HLTF WT1 ZNF787 HIF1A GTF2B ETS1 YY1 ZSCAN21 METTL14 SFPQ PRDM1 TP73 NFIA SMAD3 MYC GATA2 FOXP4 CREB1 ZBTB20 IRF3 CEBPD ZNF555 POLR2A PPARD CTCF HOXB7 TRPS1 MEF2A NFYB STAT3 NR2C1 TFF3 JDP2 PRRX2 NR1H3 TEAD4 IRF2 FOXP2 E4F1 RFXAP LEF1 MGA MSX1 RUNX3 SIN3A TFAP2A HSF1 SREBF2 E2F3 MAX PRDX5 SMARCC2 E2F2 SP4 RELB MYB ELF1 IRF9 CCNT2 TCF3 TEAD1 PBX1 BACH1 NFIC ZNF567 MYCN IRX3 E2F7 DDIT3 GATA6 ATF4 PRRX1 GTF3C5 NR3C1 JUN ZC3H11A GRHL1 KLF10 TAF7 FLI1 REL BHLHE41 NR1D2 CEBPB THRB DEAF1 FOSL1 ELF2 ZNF570 ETV5 STAT2 HSF4 DBP SOX9 ADARB1 MEIS2 PITX1 SOX5 RXRG FOXJ3 NFIL3 FOSL2 ZNF296 MYBL1 ETV1 GLI2 EGR1 NFE2L3 HLF MZF1 ZNF524 MXD4 E2F5 DNMT3A CEBPG DLX5

Column: Supplemental_Tables.xlsx-Table_S33-Unnamed_10
Caption: d42, d49, d56, and d90 was dissected from sheep and goats (Supplemental Fig. S1A; **Supplemental Table S1**)
Genes (159): KDM5B REL FLI1 YY1 SFPQ ARID5B JUNB EZH2 RELB RUNX3 RUNX1 ZC3H11A JUN NFKB1 BCL11A CEBPD MAX MYBL1 TCF7L1 MTF1 BHLHE41 GTF2IRD1 SREBF2 NR3C1 DBP ZBTB7C UBE2K KLF13 KLF3 RFXAP GABPB1 SMAD5 THAP1 SRF IRF2 IRF1 PBX3 MYC TCF12 HIVEP1 NR1H2 ELF2 MYCN ATF3 NR2C1 HES1 MXI1 HOXB7 CHD1 RREB1 FOXF2 BCL3 TCF7L2 TGIF2 CREM TCF21 ZNF629 SMAD2 IRF7 ARID3A BCL6B DNTTIP1 E2F2 ATF2 STAT1 MSX1 GLI2 THRB IRF9 NR1D1 GTF2F1 SOX5 CTCF HOXB2 RAB14 TEAD1 FOSL1 POU2F1 STAT3 GTF2A2 NFE2L2 ELK3 CUX1 TEAD4 FOXA1 TP63 GRHL1 GATA6 MECOM E2F8 RBPJ SOX8 HSF1 IRF3 ERG SP4 ESRRA CEBPB FOSB NFATC4 EP300 SIX1 E2F3 NR1D2 HOXA7 ELK4 NR2C2 HOXC4 MEF2A NFIL3 TFAP2A CCNT2 HSF4 PRDM1 MEF2C CBX3 ATF6 ELF1 ZNF236 HIVEP2 VAMP3 NFATC3 ZNF335 CEBPG HSF2 BCL6 WT1 CEBPZ SIX5 RXRG SOX17 DLX3 FOXP4 FOS SOX15 NFIB HLF NFE2L3 TGIF1 GATA2 SMARCA4 EGR1 PPARG VDR ATF4 HDAC2 GATA3 TBPL1 FOXO1 STAT5A MEX3C TP53 ETS1 NFKB2 TCF3 NR2F6 RUNX2 KLF11 KLF10

Column: Supplemental_Tables.xlsx-Table_S34-Unnamed_1; Supplemental_Tables.xlsx-Table_S35-Unnamed_1
Caption: d42, d49, d56, and d90 was dissected from sheep and goats (Supplemental Fig. S1A; **Supplemental Table S1**)
Genes (22): FOS IRF1 ETS2 TRIM28 JUN MEIS2 KLF2 TCF4 RBPJ TCF21 SMARCC1 TCF12 NFIX HES1 KLF10 HDAC2 TCF7L2 CUX1 FOSB MEIS1 ATF3 YY1

Column: Supplemental_Tables.xlsx-Table_S36-Table_S36_The_GO_terms_for_the_conserved_transcription_factors_TFs_in_different_stages_of_sheep
Caption: d42, d49, d56, and d90 was dissected from sheep and goats (Supplemental Fig. S1A; **Supplemental Table S1**)
Genes (38): FOS ATF3 CTCF FOSB KLF2 SFPQ CEBPD NFE2L2 TCF21 HOXB7 EGR1 RAB14 TRPS1 SMARCA4 ATF4 ZBTB20 HOXB9 MYC KLF13 JUNB MEIS1 KDM5A IRF1 HOXA7 KLF10 JUN NR3C1 ETS1 YY1 ETS2 HSF2 TCF12 TCF4 TAF7 PITX1 SOX2 PBX1 MEIS2

Column: Supplemental_Tables.xlsx-Table_S37-Table_S37_The_GO_terms_for_the_conserved_transcription_factors_TFs_in_different_stages_of_goats
Caption: d42, d49, d56, and d90 was dissected from sheep and goats (Supplemental Fig. S1A; **Supplemental Table S1**)
Genes (49): KLF2 TCF3 HES1 IRF1 KLF13 MECOM MEIS2 ZEB1 PRDM1 FOXO1 ETS2 ATF4 HOXC4 DDIT3 CEBPD ATF3 RBPJ MEIS1 JUN CHD1 NFKB2 YY1 ARID3A REL NFE2L2 FOSB KLF4 ANXA1 TCF4 TCF21 FOS SOX4 ETS1 NFIL3 HOXA6 TEAD4 BCL3 IRF9 IRF7 KLF5 SREBF2 TCF12 MYC TFAP2A KLF10 HOXA7 JUNB HDAC2 BCL6
